Source: Rummagene, which extracts columns of genes from supplementary tables. Genes are given as human symbols even where the study used another organism, and not in the table's order.

Genes (22): ADRA2A ADRB1 ADRB2 APOE CD14 CD68 CPT1A CX3CR1 CXCL10 IKBKB IL1B IL6 ITGAM LPL MYD88 NLRP3 NR3C1 P2RY12 RELA SOCS3 TGFBR1 TNF
Column: v319.xml-Table_1-Gene

Paper: PMC11228993
